Paper: PMC11669352
Source: Rummagene, which extracts columns of genes from supplementary tables. Genes are given as human symbols even where the study used another organism, and not in the table's order.

Column: fgene-15-1500684.nxml-TABLE_3-Autoantigen; Table8.xlsx-Sheet1-Protein_gene_name
Genes (15): ATF7, BAZ1A, BRI3, CALD1, CHD5, DNA2, HELZ2, MCM8, MICAL3, MOV10, MOV10L1, MYT1L, PARVG, SLC35E4, UNC50
